Paper: PMC8760052
Gene lists read by software from the paper's tables and supplementary files (Rummagene). Names were converted to human gene symbols, whatever the organism studied; row order is not kept.

Column: 41380_2021_1303_MOESM5_ESM.xlsx-BARTweb-Unnamed_1
Caption: Supplementary Table S3
Genes (549): FOXA2 MTA2 TEC MLLT3 CHD7 CAPG SRSF2 SALL4 TAF9B SIRT1 DLX5 KLF3 HLF POU3F1 CTNNB1 NEUROG2 AICDA SMARCA4 HAND2 SMARCB1 FOXO3 NCOR2 CREB1 CEBPG HOXA13 TET2 TP63 RUNX3 STAT1 ETS1 HOXB4 HDAC3 SUPT5H HMGA2 DDIT3 TAF2 TRIM28 KAT8 NFIL3 METTL3 MYC PROX1 CTR9 FOXL2 SIRT6 GMNN TCF12 SMC1A STAT6 NCOR1 DGCR8 KLF4 TEAD1 SP1 PHOX2A SOX17 KANSL3 BACH2 SMAD2 FOXF1 NKX2-2 BMI1 GPS2 RAP1A HEY1 CREBBP KDM4B PHF6 ATF4 TFAP2A BTAF1 GATA4 PTF1A ISL1 GTF2B FOXA1 KDM5C RBFOX2 CRTC2 BRD2 ZNF143 UTF1 KDM2A CRX WDR5 PPARGC1A ESRRA WIZ NR4A1 INSM1 BHLHA15 TRIM33 ZIC2 KDM3A ZACN GTF3C1 CEBPE EP300 SAP130 ING1 NR1D1 CLOCK MSL2 DMC1 RCOR1 ZIC1 SMAD3 SMARCAD1 LHX6 USP16 CTCF HEXIM1 AFF3 ERF RFX2 SPI1 KDM4A HRAS IKZF1 TCF7L1 NEUROD1 EP400 ATF7 POLR2A E2F1 REST MAZ KMT2B KDM5B NFYC BAZ1B POLR3G CHD4 NANOG TAF10 CUX2 ELF5 DPF2 ATF2 GATA3 KDM5A UBTF MBD3 EGR1 SINHCAF NCOA2 CLEC4F LEF1 TNFSF11 MEF2A CXXC1 FOXD3 TGIF1 NKX3-1 MAX EED H1-0 HELLS PRDM1 IRF7 OLIG2 ATF7IP CBX3 NFIB NUCKS1 ESRRB RARB CEBPA E2F3 NKX6-1 SATB1 YY1 JUNB EGR2 HNF1B BMAL1 PER2 MSX1 AUTS2 KDM4C RUNX1 HIRA OTX2 TBX5 NR5A1 DNMT3B CDK7 NFE2L2 NKX2-5 GRHL3 PBX3 MYBL1 BCL11B AFF4 NR1H3 PHF8 PAX5 ELF1 PHF19 SMC3 ETV5 ATRX KDM6A SMARCA5 MSL1 ONECUT1 SREBF1 SOX10 STAT2 THRA RAG2 DLX3 RFX1 SOX9 HNF4A ZMIZ1 ZFAT AEBP2 OSR1 NELFE NFYB VDR EBF2 MECP2 GATA1 TAF1 GFI1B PAXIP1 NFYA ZBTB16 IRF8 FGFR1 SETDB1 CDX2 RELA KLF5 GABPA CBFB SRC USF2 BATF3 STAT5B LYL1 PRDM15 SIX2 NKX2-1 HNRNPU BATF RXRA MEIS1 HNF4G CRY1 TRIM63 NIPBL NOTCH1 NUP153 PCGF6 TBX3 TAF12 ESR2 GATA2 DMRTB1 TOP2B RAD51 GRIP1 IKZF3 DMRT1 SIX4 ASH2L PRDM9 STAT3 WT1 LEO1 HSF1 FLI1 CDK9 NR1D2 ZMYND8 IRF3 NACC1 PAX7 FOXO1 FOSL2 PRDM4 MORC3 RBPJL ZFX STAT5A RUNX2 PITX1 SETD1A NR0B2 MXI1 KDM1A HOXB5 SMAD4 TCF4 NR3C1 KLF15 ZKSCAN1 MYF5 SOX2 POLR2B E2F4 DPY30 MITF ETV4 NR0B1 JUN ARID1A POLR3A EHMT2 PKNOX1 NFATC1 SUZ12 MEF2D ERCC3 SMARCC1 STAG1 CBX7 DAXX SRF NPAS4 EHF OGT NR1H2 MAFF AURKB XBP1 TET1 TFAP4 POU3F3 PBRM1 RNF2 NRDC MYB NEUROD2 POU3F2 SMCHD1 MBD2 SMARCC2 RARA YAP1 FOXA3 GTF2E2 TFCP2 PPARG HMGA1 TCF3 TLX1 PRDM5 GLI1 DPPA2 RYBP ONECUT2 SOX4 AHR MBD1 TF ATF3 NCAPD3 IRF1 NR5A2 KMT2C FOS GFI1 EBF1 SPIB KDM2B DICER1 TFAP2C PCGF2 MYOD1 IRF4 CHD2 CHRM2 PPARA TAF7L EPOP RXRG AR RBPJ NCAPH2 CBX8 JUND TAF3 ASCL2 MZF1 DNMT3A SS18 RFX3 SOX3 TBX19 ARID3A BHLHE41 HCFC1 PHF5A STAG2 MED12 EZH1 H2AZ1 RORC FOXK1 TCF7 NFE2 PER1 JMJD6 TBX21 DDX21 TMPRSS4 MAPK8 PARP14 PRDM13 ASCL1 H2AX PHC1 CBX5 HOXA9 BRD4 PHIP USF1 ZNF384 HDAC1 KMT2D PDX1 ELK1 TGIF2 ELL3 BRDT KLF1 HDAC2 LHX2 HOXC9 MAFK POU2F1 EOMES ARID4B KDM6B NRF1 RAD23B TDG SF1 CHD8 ELOB CEBPD TAL1 THRB SFMBT1 EZH2 NELFB POU5F1 GATA6 IRF2 PAX3 PBX1 JARID2 CTCFL FOSB ESR1 HOXD11 ATOH1 HSF2 MAFG MEN1 FOXP3 CRY2 HES1 NFIA H3-3B ELK3 ERG SIN3A RCOR2 SUMO2 NKX3-2 KAT2B SMAD1 MAFB KMT2A POLR3D SAP18 MCRS1 NPAS3 ETV2 ASXL1 MTOR FEZF2 RAG1 GRHL2 AIRE CEBPB RAD21 SALL1 LMO2 FOXP1 MED1 SPNS1 TEAD4 MTF2 TP53 ZFP57 NR6A1 NFATC2 RFX6 BRD9 RORA MYOG ELF4 ZC3H11A ZBTB17 CDK8 STAT4 TERF2 PRDM14 SPIN1 MAF SHOX2 REPIN1 HOXD13 ZFPM1 TBP BHLHE40 INO80 PRDM16 TOP2A ZBTB2 ETV6 SP7 MEF2C NSL1 CBX6 POLR3GL PAX6 FOXG1 BCL6 MYCN KAT5 IKZF2 MAFA TEAD2 NELFA TFE3 CBX2 TOP1 LHX3 LDB1 HIF1A RBBP5 CHD1

Column: 41380_2021_1303_MOESM5_ESM.xlsx-ChEA3-Unnamed_3
Caption: Supplementary Table S3
Genes (1610): SKIL ZFP69B ZNF480 DUXA NR2F2 ZNF492 IRF5 CENPB HSFY1 PPARA ZNF888 MYSM1 SMAD4 NFATC4 NEUROG2 ZBTB43 ZFHX3 ZFP42 HSF5 TBX21 THAP10 RELA MXD4 KDM2B FOXD4L3 ZIC4 MYOD1 CEBPD ZNF419 LBX2 ZNF566 GLMP TLX3 ZNF683 SCAND3 GABPA ZBTB39 SNAPC5 GFI1 ZNF578 ZNF652 ZNF316 ZNF181 IRX4 ZNF727 FLYWCH1 LCOR ZNF324 DMRT2 POU5F1B ZNF655 ZNF778 TFAP2D ZNF300 ZNF35 CRX PHF21A ZNF813 ZNF101 TP53 FOXA3 GLI2 NFKB2 ZNF408 DMRTA2 ZNF175 HIVEP3 HIVEP1 WIZ RAG1 ZZZ3 KAT7 PHOX2B ZNF771 FIZ1 RARA ARNT2 DMRTB1 FOSL1 ZNF396 ZNF740 ZNF451 DNMT1 ATF6B ZC3H8 ALX4 DLX1 USF3 KIN ZBED6 SMYD3 ZNF48 ZNF487 ZNF317 LCORL ZSCAN29 NR5A1 ZNF679 SAFB NME2 CASZ1 SIM2 TBX5 ZNF503 MYCL HOXA5 TLX1 THAP3 EMX1 ZNF415 ZNF296 ZNF177 ZMAT4 BRF2 HNF4G RFX2 DLX5 BCL6 MEIS2 ESRRB ZSCAN25 ZNF443 CREB1 ATOH7 BARHL2 CREB3 SOX12 HES5 ZFP3 ZNF845 RAX2 TCF20 HOXB1 ZNF467 NRL ZNF846 FOXI2 CC2D1A THAP11 ZNF354C ZNF71 ZNF41 FOXN3 MYT1L MSANTD1 SOX17 ZNF780A ZNF85 ZNF540 TRAFD1 TEAD4 JUNB ZNF93 GSX2 GLIS1 ZNF644 ZNF322 SOX5 CXXC4 PAX8 ZNF148 ZGPAT ZNF519 PCGF2 CBLL2 ZNF80 GLYR1 ZNF583 MNT ZNF550 ZSCAN16 ZNF222 IKZF4 NEUROD4 TCF7L1 ZNF814 ZNF157 NANOG ZFP82 EGR1 TF MECP2 TFCP2 TCF4 IKZF2 POU2F2 ZBTB20 ZNF629 FOSL2 E2F6 TP63 ISL2 ZNF641 ZSCAN30 ZNF287 ZNF134 DRGX ZNF791 ZNF843 HESX1 CEBPA ZNF787 ZNF724 GMEB2 SKI STAT5B ZNF705A RFX7 GBX2 ZNF699 PPARG EBF3 FOXN2 ZNF142 CENPT PLSCR1 PREB SPI1 CLOCK ZNF454 PRDM9 ZNF610 BACH1 PRRX2 POU2F3 CREBZF ETS1 HOXA11 TBP ZNF765 ZNF347 ZNF618 ZBTB38 BMAL2 BPTF ISX ZNF304 REPIN1 RBPJL ZNF518A ZBTB14 ZNF37A ZNF354A ZNF749 NFIL3 ZNF705D ETS2 OTP DPRX PRDM4 HIC1 RXRA ETV2 ZNF470 ZNF676 HAND1 AR ZNF34 OLIG3 ELF4 DMRT1 MGA POGK TFDP1 ATF6 SPDEF ZNF18 ZNF526 FOXI3 RBAK CENPS ZNF541 BATF ZNF485 HES4 ERF BACH2 ZNF135 CDX1 RORC SAFB2 ZFP1 ZNF440 ZNF281 ZNF546 ZNF155 STAT4 IRX2 ALX3 INSM1 POU6F1 ZNF26 CCDC17 MYBL2 ZNF544 UNCX GZF1 ZNF484 ZNF66 ZNF575 TOPORS ZNF547 LIN28A HOXD3 ZNF597 ZNF341 ZNF182 TFAP4 ZSCAN4 FAM170A ZNF486 MEIS1 ZNF207 FOXL1 ZNF528 SRCAP HMG20B NPAS4 ZNF620 TBX3 PDX1 HOXC6 ZNF138 ZBTB42 IRF1 SIM1 HOXD13 FOXP3 ZNF25 ZBED1 ZKSCAN1 ZNF230 ZNF239 HOXD12 ASCL5 GTF2IRD1 ZNF202 ZNF16 ZNF331 ZNF763 SHOX2 ZNF366 DBP ZNF75D ZNF227 VDR ZNF500 NR2E1 MSX2 TEF SATB2 MYNN DBX2 MESP1 SP7 NRF1 SPZ1 ZNF165 ZNF284 HOXD9 RHOXF2B EN1 ZNF799 ZNF564 POU5F2 DZIP1 ZNF268 NR3C2 ZNF549 ZNF417 PHOX2A HELT FLI1 KLF8 ZNF646 ST18 ARNT TSHZ3 ZBED3 FOXE1 BHLHE40 ZNF672 MEOX2 RUNX1 HOXC9 ZNF395 HHEX GFI1B MKX TBPL2 TCF23 GLIS2 KMT2A PRDM8 PLAG1 ZNF334 ZNF669 NR4A1 TCFL5 HOXC5 ZNF800 CENPA NFATC1 ZBTB7B ZNF668 ZNF433 SALL3 HOXB6 ZNF568 HMBOX1 LHX4 ZNF146 SOX7 ATMIN ZNF496 ZBTB44 IRX1 JUND HMX3 ZFHX2 PRDM6 ZNF735 TSHZ2 SCML4 ZNF446 ZNF557 TFAP2B ZNF761 HOMEZ SIX4 ZBTB9 ZNF816 CREB3L1 ZNF428 THRA HEY1 ZNF705B RFX3 ZNF174 RORB ZNF23 ZNF534 ZNF615 FOXF1 ZBTB21 TFDP2 TP73 HMG20A ZHX3 ZKSCAN4 NR4A2 ZNF90 POU4F2 IRF9 ZFX FOXO4 ZNF658 TERF1 ZNF282 TAL2 SALL1 ZSCAN5C ZNF205 HOXD4 ONECUT3 POU3F1 ARID3A IRX6 TIGD6 RXRB ZNF664 ZNF789 PAX4 POU2AF1 PRDM13 SKOR2 HSF1 ZNF607 FOXB1 DPF1 ZBTB2 ZNF670 DUX4 SMAD9 ZNF586 MYBL1 ZNF844 ZNF346 HEY2 ZNF576 HNF4A ZNF449 ZBTB35 CREM BARX1 FOSB FOXA2 LHX6 ZNF704 ZNF511 CDX4 IRX5 IKZF5 FOS ZNF462 MEF2D PROX2 TCF7L2 SREBF2 PRDM16 ZNF536 FERD3L LEF1 HSF4 MYC NR2F6 NR1H3 SP140 ZNF362 ZNF706 LHX9 ASCL4 ZNF804A PURB GRHL3 ZNF570 ZNF639 EVX2 ZNF768 HOXC8 HOXA2 SMAD5 ELK3 ZNF556 GATAD2B ZNF606 ZNF710 ZIC2 ZNF506 ZBTB33 ZNF701 ZNF141 ZNF621 ZNF770 ZNF432 ZNF276 VSX2 ZNF705G ETV6 NPAS3 TET2 SOX1 BARX2 ZFP28 BSX ARGFX TIGD2 TFAP2E ZIC5 RBSN STAT3 ARID5B ZFPM2 ZNF596 ZNF292 ZNF555 TSHZ1 HOXB9 ZNF623 ZKSCAN2 MITF FOXJ3 BNC2 DMRT3 SPEN MYRF ZNF532 CSRNP1 ZSCAN31 ZNF687 TFAP2C ZNF425 BMAL1 ZSCAN1 GLI4 ZNF688 ZNF473 ZNF45 ZNF513 HNF1B HLF HOXD11 OVOL3 KDM2A FOXH1 ZNF510 SPIB CPEB1 SOHLH2 EBF4 ZNF200 NR1D2 MECOM VENTX STAT5A ZNF335 MLXIPL ZNF891 ZNF853 IRF2 HOXA1 SOX9 INSM2 MXI1 GTF2I OLIG1 RFX1 ZSCAN32 PRDM12 E2F3 ZBTB1 ZNF98 NR1I3 FOXD4L5 PLAGL2 ZNF777 ZNF221 ZNF280B BATF3 ZNF79 ZNF627 FOXO6 HOXB13 TGIF2LX ZNF878 NFE2L3 PITX3 ZNF529 HOXA10 FOXC1 ZNF471 ZNF461 RXRG AHCTF1 ZNF684 CEBPG RFX5 FOXK2 DLX2 ZNF562 HNF1A ARHGAP35 SP4 PEG3 BNC1 ZNF880 DDIT3 ZNF117 ZNF133 ZNF805 FOXO3 ZBTB48 FOXL2 TAL1 JUN FOXG1 FOXD4L6 NR3C1 HIF1A MBD1 ZNF682 ZNF860 IRF3 TRERF1 ZNF551 ZNF773 ZNF431 FOXP2 TGIF2LY SREBF1 MSANTD4 ZNF235 GLI1 ZNF614 ATF4 SGSM2 ZNF257 THAP4 ZNF628 ZNF20 ZNF280D FEV ZNF493 HMX2 NANOGP8 ZNF548 ZNF414 ZNF774 PRMT3 ZNF77 NFKB1 KLF7 MEF2A DLX6 ZBTB4 ZNF577 IRF6 ZNF592 POU6F2 TBX20 NFE2 ZNF254 NFXL1 TERB1 AKAP8L NFIC ZNF263 ZNF479 NEUROD2 MBD2 ZNF507 STAT6 CREB3L3 ZNF836 HIVEP2 CAMTA1 ZNF418 ZNF22 ESR2 ONECUT1 ZNF81 THAP1 TIGD1 PGR ZBED2 NR5A2 ZNF736 PATZ1 SP2 CHAMP1 ZNF775 ZNF416 MLX GSC ZNF266 NFIX TFDP3 KLF9 NPAS2 ALX1 ZNF675 PAX3 ZNF766 ZNF439 AEBP2 HOXB5 ZNF737 SOX11 ZNF582 FOXJ1 FOXB2 ZNF783 NAIF1 TEAD1 MSANTD3 ZNF692 ZNF69 ZNF333 LBX1 PRRX1 ZHX1 BCL11B ZNF677 ZNF229 PAX7 ZNF438 TCF15 MZF1 ZSCAN2 ZBTB37 ZNF554 ZNF764 WT1 ZNF236 ZNF219 ZNF786 ZSCAN5B FOXD2 ATOH1 ZSCAN5A KLF11 SOX8 ZNF197 DR1 MIXL1 FOXN4 TEAD3 FEZF1 CREBL2 RORA ZBED5 SCX FIGLA NR1D1 ZNF837 EBF2 ELF2 ZNF273 ZNF678 ZNF750 ZNF256 SMAD1 PBX2 ZNF319 EN2 GSX1 PTF1A ZNF398 ZBTB6 ZNF709 SON ZNF226 HOXC12 ZNF626 ZNF7 SIX2 FEZF2 ERG NOBOX TBX22 LYL1 TTF1 ZBTB11 ZNF212 ZNF883 ADNP ZNF674 FOXD4 CGGBP1 ZNF600 ZNF253 ZFP64 TBX15 DEAF1 LHX3 ZNF318 POU4F3 LEUTX PRDM1 RLF ZNF384 KLF14 ZNF829 NFYA ATF7 ZSCAN23 ASCL1 DPF3 ZNF136 TBX1 CPXCR1 ZNF91 SNAPC2 MLXIP POU3F4 ZNF211 BHLHE41 YBX1 SP110 ANHX TFEB EVX1 POU3F3 ZMAT1 GSC2 ZNF559 PIN1 HOXC11 ZNF707 ZNF488 DRAP1 THAP12 DACH1 ZNF274 FOXR2 ZNF662 TSC22D1 NKRF PRDM10 TBX4 NFAT5 ZNF92 ZNF180 ZNF730 ZNF76 NFATC2 ZEB2 TGIF2 ZNF385D NFE2L2 ZKSCAN8 PRR12 KMT2B FOXD1 KDM5B TFEC TBR1 JRKL GATAD2A ZSCAN21 ZNF283 ESRRA TERF2 ZNF225 ZBTB16 ZNF605 TBX10 ZIC3 HOXA6 TET3 NR2E3 IRF4 ZNF599 SETDB1 TIGD3 ZNF649 LIN28B YBX2 ZNF83 ZNF382 BAZ2A ARX ZNF595 HOXA7 FOXJ2 JRK EHF HES2 ZNF208 ZNF841 ASCL3 ZNF169 ZBTB7A PAX9 ATF3 TIGD5 ZNF574 HES6 ARID5A PURG E2F5 ZNF680 ZNF543 ELK1 SATB1 ZFP30 PPARD AEBP1 PKNOX2 CDC5L ZNF444 UBP1 GLIS3 ZNF397 AHRR FOXN1 ZNF653 TWIST1 HAND2 GTF3A ZBTB12 ZBTB41 MYOG ASCL2 ZNF121 ZNF28 ZNF32 ZSCAN22 ZBTB8B DLX4 ZNF729 SP140L ZBTB3 TCF21 POU3F2 ELF3 NCOA3 ZNF385B ZNF501 OVOL2 ZNF717 ZNF609 GATA6 NHLH2 ZNF782 ZNF608 SPIC ZNF671 RFX8 SP5 RFX6 SOX4 BCL6B ZNF714 SIX5 ZNF367 HMGN3 ZNF780B GLI3 ZNF250 ZNF365 IRF7 ZNF619 IRX3 MYPOP ZNF280A ZNF423 ZNF835 ZNF746 ZSCAN18 XPA ZNF587B MYT1 ARID3B CUX2 BHLHA15 EBF1 ZNF598 BBX ZNF223 NHLH1 MTERF3 TBX6 ZNF43 FOXR1 ZNF267 E2F4 ZNF721 ZNF689 THRB SOX13 ZNF112 ARID3C ZNF277 ZFP37 EGR2 SCRT2 RHOXF2 MBD6 NPAS1 FOXK1 ZBTB40 RUNX2 RFX4 TBX2 ELF1 FOXI1 EGR4 CREB3L4 ZNF468 ZNF624 ZSCAN26 VAX2 ZNF114 ETV5 ZNF394 DMRTA1 TBX18 LMX1B ZFP62 ZNF785 HBP1 GATA2 HOXD1 ZNF654 TBPL1 ANKZF1 HSFX2 ZNF213 ZBTB22 SRF SALL4 HOXC10 ZNF24 PHF1 EPAS1 HIF3A HES3 ZNF728 ZNF214 NEUROD6 GTF2IRD2B HDX ELK4 CHCHD3 ZNF474 HOXC13 ZNF772 ZNF681 ZNF420 IKZF1 DMRTC2 LIN54 MYRFL PAX1 L3MBTL1 ZNF585A ZNF827 ZNF573 ETV3L ZNF234 ZNF830 ZNF716 SP8 ZNF580 HOXB3 SP6 ZNF140 ZKSCAN3 ZNF567 ZNF441 ZNF436 DMTF1 ZNF879 ZNF33A ZNF491 CTCF GPBP1L1 ZNF251 FOXA1 ZBTB32 ZXDC OSR2 SIX1 THAP7 MEIS3 ZNF530 HOXD8 TFE3 VAX1 GRHL1 MAFF RUNX3 AIRE DNTTIP1 THAP6 NFX1 ZNF594 ATOH8 SP3 ZNF57 NFYB ZFP2 ZNF311 KLF1 FOXD4L4 ESX1 ZNF521 ZNF215 ZNF74 OLIG2 ESR1 OTX1 ZFAT GBX1 FOXM1 ZNF385C HEYL HOXA3 HSFY2 ZNF33B ATF2 CARF FOXQ1 REL EOMES ZNF70 NFATC3 PRDM14 SALL2 ZNF584 PROP1 GATA4 HOXA4 IRF8 ZNF563 LTF SCRT1 ZSCAN10 CSRNP3 ZNF184 MAZ ZFP69 KLF10 FOXC2 ZNF195 ZFP91 AHR ZNF154 HOXA13 PAX2 ZNF747 HOXB2 HOXB7 VSX1 ZNF404 THYN1 ZNF572 HMX1 E2F8 CREB5 ELF5 ZFPM1 SOX18 ZNF8 ZNF569 SRY REXO4 ZNF850 HOXB8 ZNF350 SETBP1 ZBTB47 KLF13 ZNF285 RARB STAT2 ZNF143 ZFP57 MBD4 ZNF326 ZHX2 TFAP2A ZBTB17 SOHLH1 JDP2 HES1 NANOGNB ZFHX4 NEUROG3 ZNF12 PBX1 NFIA MSX1 CEBPZ KCMF1 ZNF552 CREB3L2 POU4F1 ZNF667 HES7 ZNF329 ZKSCAN5 YY2 CIC NR4A3 ZNF490 SEBOX JAZF1 CEBPE ZNF445 ZNF354B ZBTB45 ZNF383 SOX6 ZNF808 USF2 LHX1 AKAP8 ZNF429 ZFP92 ZBTB46 ZBED4 ZNF726 PKNOX1 ZNF248 ZNF784 HOXD10 TPRX1 E2F2 SETDB2 PROX1 NFE2L1 ZNF587 ZNF460 NFIB ZNF821 ZBTB5 OSR1 ZNF124 TCF3 MEF2B ZNF517 PCGF6 MAFK ZNF823 CSRNP2 FOXD4L1 MYB SNAI2 XBP1 RREB1 PAX6 KLF17 ZNF280C ZNF708 RARG ZXDB ZBTB25 THAP2 ZNF793 GATA1 TGIF1 ZBTB8A TRPS1 ZNF616 ZNF524 HSFX1 ZNF132 TWIST2 ZNF695 ZSCAN12 IKZF3 TIGD7 ZNF391 THAP9 ETV3 ZNF558 TCF24 ZNF260 PBX3 MSC MESP2 MAFA ARID2 TET1 YBX3 SOX21 SNAI3 CEBPB SP100 BAZ2B SIX3 EGR3 MYF5 ZNF713 ZBTB49 LHX2 ZNF512B ZNF696 ZNF718 ZNF442 ZNF407 TMF1 ZNF17 ZNF430 CDX2 PHF20 RBCK1 THAP8 CBX2 EEA1 ZNF14 HLX ZBTB34 HMGA1 ZNF804B E2F1 ZBTB10 ZNF613 SNAI1 KLF4 NR2F1 CAMTA2 VEZF1 ZNF865 ZNF660 ZIM2 ZNF343 ZNF561 KLF6 HIC2 POU1F1 HOXA9 ZNF358 MNX1 ZFP14 ZNF790 SCMH1 DLX3 HSF2 ZNF264 MEOX1 PRDM5 ZIM3 MTERF2 ZNF525 EMX2 BHLHE23 TIGD4 AHDC1 ZNF75A TBX19 BARHL1 TCF7 NCOA2 E2F7 ZNF831 ZNF99 ZBTB7C ZNF502 ADNP2 ZNF585B ZNF579 SMAD3 ZNF232 MYF6 ZNF233 ZNF410 ZSCAN9 CENPX MTERF4 ZBTB18 ZNF625 REST CXXC5 NACC2 ZNF497 SHOX PRDM2 MSGN1 NR2C2 GCM1 ZNF44 NR6A1 MEF2C BATF2 ASH1L ZNF514 HMGA2 MXD1 NEUROG1 ZNF691 FOXF2 ZKSCAN7 GPBP1 DOT1L PBX4 ZNF324B ZNF19 LHX8 NOTO ZIK1 ZBTB24 ZFP90 NFYC TBXT ZNF2 FOXP4 DACH2 YY1 CUX1 ZNF3 ZNF581 MTERF1 ZNF560 MAX ZNF426 L3MBTL4 GATA3 GCM2 ZNF320 PITX1 FOXD3 ZNF565 KLF3 ZNF648 ZFY NR1H4 ZNF875 PLAGL1 ETV4 ZGLP1 GTF2IRD2 HINFP FBXL19 PITX2 ZNF792 NCOA1 GTF2B SLC2A4RG MTF1 ONECUT2 L3MBTL3 LMX1A DMBX1 ZNF107 ZBTB26 RAX ZNF852 ZNF571 ZNF483 ATF1 KCNIP3 PURA CTCFL ZXDA NR2C1 ZNF776 PA2G4 SIX6 E4F1 ZNF589 ZNF84 ISL1 ZBED11 RELB CXXC1 ZNF697 ZNF703 MYCN BCL11A MBD3 ZNF100 ZNF516 ZNF286A ZNF217 KLF16 USF1 ZSCAN20 NR1I2 ZNF337 MXD3 ZNF711 ZNF518B KLF15 TLX2 FOXE3 ZNF302 ZNF385A ATF5 GATA5 NR1H2 MAFG BHLHE22 FOXO1 OTX2 ZNF345 SOX3 RHOXF1 POU2F1 GRHL2 NR0B1 ZNF732 MAFB SP9 SKOR1 SOX14 LHX5 ZNF512 ZIC1 SOX2 POU5F1 ZNF160 ZNF275 MAF ETV1 FOXS1 HOXC4 ZNF30 ZNF189 ZEB1 ESRRG ZNF611 PRDM15 TCF12 ZNF224 TFCP2L1 ZNF10 SNAPC4 MTF2 SOX10 KLF12 ZFP41 ZNF527 SP1 STAT1 ZNF630 BHLHA9 GMEB1 OVOL1 THAP5 ZUP1 FOXP1 MBNL2 AKNA PAX5 KLF5 ZNF469 RBPJ SOX30 KLF2 ZNF665 TEAD2 HOXB4 NEUROD1 DBX1 ETV7 ZNF700 SOX15
